Gene lists read by software from the paper's tables and supplementary files (Rummagene). Names were converted to human gene symbols, whatever the organism studied; row order is not kept.

Genes (11): KRAS, TSC2, KNSTRN, NOTCH1, NOTCH2, TP53, NRAS, HRAS, CDKN2A, FAT1, PIK3CA
Column: v1.xml-Table_1-Gene

Paper: PMC7463132
